Paper: PMC12478822
Source: Rummagene, which extracts columns of genes from supplementary tables. Genes are given as human symbols even where the study used another organism, and not in the table's order.

Column: JCPR-46-67.nxml-Appendix_1-Genes
Genes (9): IL6, IL4, TBX21, STAT6, GAPDH, STAT4, STAT1, IL13, IL5
